Paper: PMC10064025
Gene lists read by software from the paper's tables and supplementary files (Rummagene). Names were converted to human gene symbols, whatever the organism studied; row order is not kept.

Column: JCMM-27-927-s002.xlsx-Sheet1-Gene_abbreviation
Caption: CA, USA. The list of used primers with the sequences is presented in Table **S1**  Table S1. Sequences and characteristics of primers used for RT‐qPCR  Click here for additional data file
Genes (9): BAD BAX CAT ENPP3 GAPDH IGFBP1 ITGB1 PRL TUNAR
